Source: Rummagene, which extracts columns of genes from supplementary tables. Genes are given as human symbols even where the study used another organism, and not in the table's order.

Genes (8): NLGN1, NRXN2, PTPRD, PTPRF, PTPRS, NTRK3, IL1RAPL1, DLGAP3
Column: biomolecules-14-01060.nxml-Table_3-Protein

Paper: PMC11430182
